Source: Rummagene, which extracts columns of genes from supplementary tables. Genes are given as human symbols even where the study used another organism, and not in the table's order.

Genes (826): CHST7, RIBC1, TCEAL8, FAM9C, HSD17B10, MAGEB2, GTPBP6, NKAP, CT47A5, MAP7D3, AKAP14, FGF13, HTR2C, FAM120C, CFAP47, NDUFB11, IGSF1, ZRSR2, RAI2, TEX13A, MAGEA1, RHOXF1, SLC38A5, BRWD3, MAGEB16, PRPS2, PNMA6E, MAGEB5, CLDN34, MAGEA2, NLGN3, CDKL5, SLC25A6, F8A3, LUZP4, TAF7L, TASL, SERPINA7, SPANXD, PAGE5, MMGT1, UXT, GYG2, ZNF280C, ADGRG2, SSX5, F8A1, CSF2RA, PUDP, SHOX, ZMYM3, ARSD, CUL4B, PIM2, ZCCHC12, COL4A6, RTL3, DCAF12L1, NYX, GATA1, TEX13D, H2AB3, ARAF, UBA1, FAM156A, PNMA5, PCDH11X, REPS2, DIAPH2, HPRT1, NUDT11, ALG13, OPN1MW, CSAG2, ETDA, SATL1, PABPC1L2A, GPR143, STS, RNF113A, AKAP4, CCDC22, MAGT1, CT45A1, TCP11X1, TMLHE, LAMP2, TGIF2LX, TAB3, TBC1D8B, SAT1, PPP1R2C, GLUD2, POLA1, SYAP1, ZNF75D, TRPC5, NUDT10, AMMECR1, GPR82, HDAC8, HSFX4, ZNF41, XKRX, XAGE1A, ACTRT1, SLC9A6, MAGEB3, DGAT2L6, SRPK3, GCNA, SSX4B, CT47A2, ZCCHC18, MTMR8, YIPF6, NXF3, STEEP1, CT47A10, CTPS2, ELF4, PIGA, ARMCX4, PBDC1, CLCN5, NDUFA1, ATRX, TSC22D3, POF1B, VEGFD, COL4A5, SMS, CT47A9, CSTF2, MSN, CT47A12, RLIM, CTAG2, CXorf49, BEX5, ADGRG4, DUSP9, APEX2, XG, NSDHL, FAAH2, STK26, PAGE4, GJB1, PQBP1, AR, H2BW2, PNMA3, GK, FOXP3, GABRE, KIAA1210, PASD1, SSX2, TSPAN6, TSPYL2, TMEM255A, CT47A3, SHROOM4, BEX3, MAGEA8, MID1IP1, ZNF449, EFHC2, KRABD4, RPL36A, MAGEA11, H2AB2, TMEM185A, CENPVL2, ZNF157, SH3BGRL, FRMD7, SPACA5B, GLA, ENOX2, HCCS, MAP7D2, CT47B1, OPN1MW3, NHS, CT45A9, CNKSR2, PHEX, INTS6L, NXF2, SSX1, PRR32, ACOT9, ARMCX3, RAB41, XAGE1B, PPP1R3F, PNMA6A, CT47A6, FAM236D, EIF1AX, BCORL1, RBM10, JADE3, KLHL15, MAGEC1, NUP62CL, CT47A4, TEX13B, MSL3, PGK1, PDZD4, SSX3, PRAF2, TBC1D25, TREX2, DUSP21, MTCP1, PRDX4, CLCN4, GAGE10, KCND1, SLC25A14, BRCC3, FRMPD4, ZNF185, APOO, GAGE13, FAM47A, HSFX1, RTL8A, VSIG1, PGRMC1, KDM6A, NKRF, RBMXL3, TLR8, ARHGAP4, KIF4A, TAF9B, ZNF630, LAGE3, MORC4, ARSL, H2AB1, MORF4L2, MAGEA9, SEPTIN6, CT47A1, CBLL2, GAGE2E, TAFAZZIN, SPANXB1, CASK, FUNDC1, MAOB, PHF8, OR13H1, FAM236A, FGF16, SMPX, USP9X, STARD8, BEX2, TRMT2B, SPANXN3, UTP14A, SPIN4, RPS4X, PCDH19, IL13RA1, ALAS2, L1CAM, RAB9A, RAB40AL, OGT, MAMLD1, PLXNB3, TEX11, BCLAF3, ASB12, GAGE12J, ASMTL, ASMT, NEXMIF, FAM236B, SLC6A8, SH2D1A, LRCH2, MAGEE2, FAM156B, AWAT1, TSPAN7, EDA, CT45A3, MAGEB4, NR0B1, TMEM187, SPANXC, GAGE12E, OTC, AMOT, TMSB4X, ARHGEF9, FAM133A, GLRA2, MPC1L, ZXDB, FOXO4, UBE2A, TCEAL6, CAPN6, PSMD10, DCAF12L2, XAGE2, MAGEA12, HTATSF1, GAGE12H, PAGE2, RPS6KA6, AMER1, LONRF3, IL1RAPL1, DCX, PRRG3, F8, USP27X, PJA1, VCX3B, GAGE1, ATP1B4, TCEAL7, GDI1, GPRASP1, SPACA5, USP51, MAGEB17, ATP11C, MAGEH1, SYTL5, STAG2, TCEAL2, SPANXA1, AWAT2, GRPR, UPF3B, MXRA5, SLC25A43, SAGE1, HCFC1, VAMP7, ABCD1, MAGEA9B, SCML2, CD99L2, RPGR, NOX1, DOCK11, NCBP2L, SLC25A53, CHM, DRP2, EZHIP, CETN2, MAGEB10, UBQLN2, C1GALT1C1, MTMR1, PLS3, ARMCX6, PAGE1, PORCN, PLCXD1, LPAR4, KLHL34, GRIA3, FAM47B, LHFPL1, APLN, ZIC3, PHF6, ERCC6L, RAP2C, CLIC2, MPP1, CTAG1B, AGTR2, P2RY4, SOX3, FAM236C, F9, IKBKG, GPR101, CD40LG, PLP2, LDOC1, VGLL1, ERAS, KLHL4, BGN, CXorf38, ZNF81, BCAP31, AVPR2, GAGE12C, GPRASP3, FAM50A, RBM41, CLDN2, GAGE12D, TBX22, NLRP2B, SPANXN2, DIPK2B, IGBP1, RAB9B, PDZD11, TIMM8A, KCNE5, TMEM47, SYP, HNRNPH2, COX7B, CXorf51B, TMEM35A, SOWAHD, RBBP7, ASB11, TEX28, IL3RA, SLC9A7, GAGE12B, RTL4, WAS, TCEAL3, TCEAL9, EOLA1, RGN, TRPC5OS, KDM5C, GPR34, TFE3, PIN4, SHROOM2, RAB33A, WDR44, TMSB15A, SSR4, H2AP, SYTL4, CT47A11, PCSK1N, CDK16, CENPVL3, CT45A2, BEX1, MAP3K15, GSPT2, NXF2B, MAGEA3, VBP1, ACE2, ACSL4, WDR13, ATXN3L, RTL5, PTCHD1, ETDC, CDX4, SMARCA1, TLR7, CHIC1, ZDHHC9, MAGEB18, BMP15, MED14, NRK, TMSB15B, ARSH, ABCB7, PABPC1L2B, THOC2, EBP, CT55, GPM6B, CD99, CYLC1, HAUS7, GLOD5, ARSF, SUV39H1, ARMCX1, NAP1L3, RPA4, TCEAL4, XIAP, BEX4, SPANXN1, CSAG3, NAA10, FHL1, CXorf65, ZC4H2, ZNF674, ARMCX2, GPR119, MAGED2, TXLNG, TMEM31, PLAC1, IL9R, SSX2B, TBL1X, SSX4, CT45A7, ANOS1, SPIN2B, ZFP92, EDA2R, DLG3, DDX53, FAM3A, SMC1A, P2RY10, FGD1, ZBTB33, PRPS1, TMEM164, FAM199X, PFKFB1, ITIH6, SMIM10L2B, NXT2, GRIPAP1, SERTM2, GPR174, TCEAL1, CYBB, SMIM10, CNGA2, HMGN5, HMGB3, SPIN3, FATE1, PIR, ZNF275, CXorf66, ARR3, HS6ST2, FANCB, VCX3A, PHKA1, MAGED4B, RS1, XK, ELK1, ASB9, NLGN4X, CMC4, RPS6KA3, PLP1, CLTRN, SMIM9, DCAF8L1, PGAM4, MAGEA2B, GPR50, P2RY8, NDP, CYSLTR1, DGKK, PABPC5, XPNPEP2, TIMP1, RPL39, AP1S2, MID1, GPR173, PWWP3B, SPANXN5, HSFX2, CPXCR1, PNMA6F, RHOXF2B, OTUD6A, MCTS1, TSR2, PAGE3, S100G, ATG4A, RHOXF2, MID2, FTSJ1, CT45A8, EMD, DACH2, MAGIX, NAP1L2, CACNA1F, KLHL13, OCRL, PRRG1, NALF2, MBTPS2, RADX, SPANXN4, ZCCHC13, BCOR, CXorf58, LAS1L, ARX, CA5B, MAGED1, MAOA, ARL13A, EGFL6, BRS3, ATP6AP2, CITED1, RP2, GEMIN8, GUCY2F, GDPD2, APOOL, USP11, POU3F4, IDS, MAGEA6, DKC1, MOSPD1, PABIR2, ZNF182, CSAG1, CT47A7, IL13RA2, IL2RG, MAGEC2, USP26, MCF2, F8A2, PPP2R3B, HSFX3, PPEF1, FMR1, SH3KBP1, H2BW1, RNF128, TNMD, AKAP17A, VCX, FOXR2, IL1RAPL2, SRPX, OPN1LW, RAB40A, AIFM1, SPANXA2, EOLA2, UBE2NL, CRLF2, TCEANC, TIMM17B, PRKX, GNL3L, FAM9B, CTAG1A, CCNB3, OTUD5, SRPX2, CCNQ, TCEAL5, PNCK, TEX13C, ZDHHC15, SLC16A2, CT45A6, VSIG4, FMR1NB, RRAGB, SLITRK4, UPRT, LANCL3, PLXNA3, ARHGEF6, TENM1, FLNA, PAK3, G6PD, TCP11X2, AFF2, PNPLA4, ARHGAP36, CT47A8, DNAAF6, MBNL3, NHSL2, SLC35A2, GPC3, RBMX, SASH3, ZXDA, OPHN1, GPC4, PABIR3, PDHA1, TRO, ETDB, HUWE1, CHRDL1, MAGEC3, NONO, CENPVL1, EIF2S3, AMELX, WNK3, MECP2, ARHGAP6, UBL4A, CENPI, SLITRK2, FTHL17, FRMPD3, CXorf51A, GAGE12F, CCDC120, HDX, FUNDC2, CXCR3, TAF1, BEND2, SLC10A3, SLC6A14, EFNB1, HEPH, ATP6AP1, MTM1, FAM9A, SLC7A3, DMD, MAGEB1, VCX2, GAGE12G, FAM47C, GPKOW, PCYT1B, ITGB1BP2, CT45A5, PHKA2, ATP2B3, OFD1, SPIN2A, SPRY3, ZFX, KLF8, GABRA3, DCAF8L2, GPRASP2, WDR45, PPP4R3C, BMX, RBMX2, WWC3, CT45A10, SCML1, CT83, RIPPLY1, RENBP, VMA21, DHRSX, XAGE3, YY2, DMRTC1B, MAGEA4, GAGE2A, IRAK1, ARMCX5, CFP, MED12, TRAPPC2, IQSEC2, RAB39B, CCDC160, ZNF711, IRS4, SYN1, ATP7A, PDK3, OPN1MW2, NBDY, TENT5D, RTL9, PAGE2B, MAGEB6, VCF2, HDAC6, MAGEA10, SMIM10L2A, RTL8C, ZMAT1, RBM3, DYNLT3, SNX12, SSX7, DMRTC1, SLC25A5, CXorf49B, DDX3X, TKTL1, DNASE1L1, MAGED4, MOSPD2, ESX1, TFDP3, IDH3G, ZBED1, GAB3, BTK, XAGE5, GABRQ, ITM2A, RTL8B, PRICKLE3, MAGEE1, RPL10, ZC3H12B
Column: 41467_2022_34264_MOESM4_ESM.xlsx-Supplementary_Data_2-Supplementary_Data_2_Annotations_of_protein-coding_genes_on_chrX
Caption: with at least one monogenic disorder (referred to as ‘disorder genes’) in OMIM (Fig. **1**)  Supplementary Data 1-11

Genes (226): SOWAHD, TRMT2B, HMGB3, UBL4A, PCDH19, FOXP3, DKC1, CDKL5, ADGRG4, AMER1, XG, TMEM187, RBMXL3, PPP1R2C, PABPC1L2B, PCDH11X, CBLL2, TRAPPC2, RAB9A, POU3F4, PABIR2, SPIN2A, IDS, INTS6L, PABIR3, OPHN1, SRPK3, TSPAN6, S100G, EIF2S3, MAGEA9, BCLAF3, RPL39, CXCR3, HPRT1, TRPC5OS, MAGEA8, RTL3, ZNF280C, PLXNB3, EFHC2, WDR45, ZNF674, PABPC1L2A, MAGEA11, WNK3, HCCS, PLXNA3, GPR143, SMS, TMSB4X, BRCC3, DDX3X, VEGFD, BCORL1, HDX, VMA21, MAGEA3, MAGEA10, FAM120C, JADE3, HAUS7, SERPINA7, BEND2, KCNE5, ARAF, HNRNPH2, AWAT2, STS, TAF9B, NLRP2B, VAMP7, ATP7A, SHROOM2, CHRDL1, CCDC22, SMC1A, GLUD2, HTR2C, SLC25A5, RLIM, SERTM2, PRPS1, CDK16, FGD1, SMIM10, SAT1, PORCN, GCNA, RPL36A, ATP6AP2, PAGE2, SLC35A2, PRICKLE3, SASH3, BEX4, NDP, APOO, CENPVL3, RTL5, F8A1, CYBB, ZRSR2, FGF13, MMGT1, TMEM255A, PDHA1, MAGEA4, LONRF3, TAB3, MPP1, PRR32, DCAF8L1, TAF7L, TMEM47, ETDB, CFP, TENT5D, LDOC1, SLC25A53, BEX3, CENPVL1, FAM156B, AFF2, ESX1, ZMYM3, MAGEE1, GAGE12J, RTL8A, ARMCX4, TXLNG, ABCD1, AWAT1, ADGRG2, FGF16, SUV39H1, H2AB1, EOLA2, ZNF182, KRABD4, FAM156A, DNASE1L1, GAGE13, PPEF1, GPC3, NBDY, PHKA1, FOXO4, DCAF12L1, CSAG2, TASL, NEXMIF, FAM199X, UTP14A, MAGEA12, ZBED1, PFKFB1, ENOX2, ABCB7, DCAF8L2, ITIH6, EBP, BEX5, CCNQ, TMEM35A, ZNF81, SMPX, PBDC1, RADX, TSC22D3, CITED1, CXorf51A, KDM6A, CASK, MSL3, TIMM8A, GLRA2, DYNLT3, CT55, PWWP3B, CD99, HMGN5, PAGE1, DMD, VCF2, MAGEA6, MORC4, EGFL6, CSF2RA, CLTRN, PAGE3, GEMIN8, ZIC3, CETN2, RTL9, PDZD11, TCEAL9, PPP2R3B, CSAG3, PAGE4, DIPK2B, NLGN4X, MAMLD1, ZC3H12B, PNMA6A, H2AB2, DCAF12L2, SMIM9, RTL4, CENPVL2, SYN1, LPAR4, VCX3A, TBC1D25, EZHIP, SEPTIN6, RTL8B, XAGE5, F8, CT83, CD99L2, CENPI, H2BW1, ARL13A, SLC25A6, ARHGEF6
Column: 41467_2022_34264_MOESM4_ESM.xlsx-Supplementary_Data_2-Unnamed_4
Caption: with at least one monogenic disorder (referred to as ‘disorder genes’) in OMIM (Fig. **1**)  Supplementary Data 1-11

Genes (822): UPRT, CT45A3, TEX13C, MBNL3, PRKX, PPP1R2C, ZXDB, MAGEB17, BEND2, KLHL34, SLC6A8, MECP2, PRICKLE3, BTK, ZNF157, CT47A10, SLC25A14, NXF2B, WWC3, ZNF41, XAGE2, GEMIN8, MAGEA8, TGIF2LX, MID2, PDK3, APLN, ARX, RLIM, GPR119, HTATSF1, GLA, NR0B1, DGAT2L6, GRIPAP1, TREX2, ITIH6, DGKK, OTUD6A, PBDC1, SLC25A43, PPEF1, NALF2, APEX2, ARSF, PFKFB1, DKC1, RTL4, FTSJ1, MAGED4, PDZD4, PIN4, OFD1, TLR7, TRAPPC2, RAB33A, MMGT1, CLCN4, XK, SYTL5, UBE2NL, TIMM17B, ARHGEF6, PPP2R3B, SYN1, TCEAL3, FAM133A, TCEAL8, PLXNA3, NDUFB11, ARSD, ACTRT1, XIAP, CFAP47, MAP3K15, BMX, IL1RAPL2, ERAS, PHKA2, PRR32, GRPR, VCX2, STAG2, TBX22, ZNF81, RAB9B, PRAF2, MAGIX, STARD8, ATXN3L, IL3RA, GABRA3, TCEAL2, CXorf58, GAGE13, ZCCHC13, MAGED1, PHKA1, NRK, CTAG1A, APOOL, SPANXD, TMEM35A, TSPAN6, TEX13B, MSL3, DHRSX, ZNF275, BEX5, GPR34, FOXP3, VGLL1, BCLAF3, SHROOM4, NKRF, GUCY2F, MAP7D3, CD40LG, CT47A6, MAGEA10, NLGN4X, MAGEA2B, CHST7, EIF1AX, NCBP2L, FMR1NB, EGFL6, ACOT9, MAGEA11, GPRASP2, PHF6, VEGFD, OR13H1, PNMA5, CD99, RPS6KA6, PLP1, PORCN, SPIN3, GABRQ, RPL10, ITM2A, RHOXF1, MAGEB3, CNKSR2, H2BW2, SRPX, CENPVL2, OTUD5, USP26, FAM3A, WNK3, MAGEE1, PAK3, UBL4A, SAT1, NEXMIF, ACSL4, EFNB1, ARSH, SSX2, USP11, TENM1, PAGE4, KLHL13, DACH2, DRP2, C1GALT1C1, CT55, LDOC1, ETDB, HNRNPH2, ASMTL, CT47A5, RHOXF2B, SPACA5, RAB39B, ZC3H12B, KLF8, SSX7, KIAA1210, GK, UTP14A, CLDN2, SPANXA2, CXorf66, RAB40A, SNX12, F8, NYX, SMPX, ELF4, RBM3, GDPD2, FAM156A, BEX4, CT47B1, TKTL1, ABCB7, CT47A2, HSD17B10, TMLHE, MAGEB16, IQSEC2, RIPPLY1, GLOD5, TSPAN7, SPANXN2, MXRA5, TLR8, HSFX1, ZRSR2, EDA, SLC25A5, NBDY, TRO, TRPC5OS, GLRA2, OGT, SOX3, MAGEA4, AWAT2, LANCL3, PRRG3, EDA2R, SUV39H1, SLC16A2, MAGED4B, SLITRK2, MAGEB18, FRMPD3, TSC22D3, RHOXF2, DCAF12L1, AWAT1, RBMX, PCDH11X, MAGEA9B, PRPS1, PASD1, CYSLTR1, MID1IP1, INTS6L, HAUS7, KRABD4, SOWAHD, PLXNB3, CXCR3, TCP11X1, ALG13, CENPVL3, SLC38A5, VCF2, RNF128, CTPS2, STS, TAF1, RPL39, XPNPEP2, SMC1A, TBC1D8B, GPM6B, ASB9, MAGEC3, MED12, DCAF8L1, SATL1, GAGE2A, ZCCHC12, ALAS2, TCEAL5, NLGN3, CT47A3, FAM50A, MAGEB6, GPR101, EOLA2, MAGEH1, MSN, HTR2C, AMELX, SCML1, CCNQ, NUDT10, TBL1X, CCDC120, CT45A10, ARMCX1, SMS, GABRE, RIBC1, ATP6AP1, ENOX2, PTCHD1, NOX1, ZDHHC15, PWWP3B, MBTPS2, MAGEA6, SHOX, MTCP1, USP9X, CXorf51B, LAMP2, SPRY3, PCSK1N, FAM236C, NKAP, ZNF75D, CT45A5, BRCC3, TEX28, MAGEA9, ARHGAP6, CT47A12, SSX4B, MAGEB10, RBBP7, PLCXD1, SH2D1A, ARAF, CYBB, CACNA1F, SYP, PABPC5, CDK16, PHEX, GJB1, XAGE1A, MAOB, CHM, F8A3, CXorf49B, TRPC5, ERCC6L, TFE3, DUSP21, LPAR4, THOC2, SPANXN1, BEX2, MPP1, GAGE12H, MAGEB1, HDX, ZNF674, FAM236B, TCEANC, RP2, KLHL4, TMSB4X, GPC4, SPANXB1, STEEP1, FAM47C, ATP6AP2, NXF2, ZMAT1, PCYT1B, BGN, PNMA6F, P2RY10, AR, PAGE3, HDAC8, TIMM8A, PAGE1, FAM120C, SLC7A3, CXorf51A, NXF3, ATP1B4, ITGB1BP2, SMIM9, PGRMC1, WAS, CXorf49, MAOA, TCEAL9, ARHGAP4, H2AB1, FAM47B, DNAAF6, GSPT2, TRMT2B, SLITRK4, GAGE12J, IDH3G, PABPC1L2A, DDX3X, AMER1, GPR143, RS1, CCDC160, TCEAL7, PAGE2B, GAB3, FGD1, SH3BGRL, ATG4A, TIMP1, CT45A1, P2RY8, SPACA5B, VCX3A, MAP7D2, ABCD1, ETDA, OPHN1, CCDC22, MCTS1, UBQLN2, BRWD3, ZDHHC9, IRS4, ELK1, GAGE1, HMGB3, SCML2, ATP7A, DIPK2B, S100G, POF1B, CLDN34, DMD, TNMD, TSPYL2, MOSPD1, RBM10, OTC, KDM5C, EFHC2, ACE2, RPL36A, BEX1, ZXDA, MTMR8, RTL8C, KIF4A, SSX5, ZFX, AGTR2, ARHGEF9, OPN1MW, VBP1, HSFX3, TMSB15A, HDAC6, MED14, DLG3, ARL13A, FOXO4, RTL9, GRIA3, EIF2S3, GPR174, ZC4H2, H2AB2, GCNA, CT45A7, CETN2, PDZD11, SPIN2A, POU3F4, CTAG1B, PRDX4, ARR3, MCF2, AIFM1, REPS2, SYAP1, XAGE5, IKBKG, SPANXN5, ARMCX3, MAGEE2, DCAF12L2, YY2, CT47A1, PNMA3, IL9R, PPP1R3F, SPANXN3, PSMD10, ZBTB33, RTL8B, LRCH2, FAM236D, PDHA1, ASMT, XKRX, MORC4, YIPF6, TMEM31, NAP1L3, RRAGB, DYNLT3, LAGE3, SMIM10, PLAC1, GPRASP3, L1CAM, AKAP14, IGSF1, MAGEC2, OPN1MW3, RAB40AL, GLUD2, TEX11, PLS3, TSR2, BCOR, ZNF449, CSAG2, MOSPD2, MAGEA3, OCRL, SPANXC, WDR44, DOCK11, CENPVL1, TCEAL4, H2AP, CHIC1, FGF16, MPC1L, SSX4, FGF13, SLC25A53, FAAH2, EMD, TAB3, CXorf38, SAGE1, PAGE2, SMIM10L2A, TMEM187, CPXCR1, USP27X, MAGEC1, LHFPL1, GAGE12F, FMR1, VCX3B, CD99L2, OPN1MW2, MAGEB4, PGK1, CT45A9, IL1RAPL1, DCAF8L2, CUL4B, MAGEA12, ARSL, SPIN4, VSIG1, GAGE12D, CT47A8, GPKOW, SASH3, RPA4, IL13RA1, DMRTC1, DNASE1L1, SHROOM2, DMRTC1B, CSAG1, MAGED2, GATA1, HCFC1, IL13RA2, COL4A5, PABIR3, ESX1, XG, PABIR2, CYLC1, PNMA6E, GPR82, SPIN2B, CSAG3, MTM1, PNPLA4, FTHL17, ADGRG2, CFP, EOLA1, ZMYM3, ARMCX4, PUDP, JADE3, PQBP1, FANCB, TMSB15B, HS6ST2, SMARCA1, ARMCX5, RAB41, CA5B, TEX13D, ZFP92, UBE2A, ASB11, CLCN5, HSFX4, CASK, FUNDC2, PRRG1, SPANXA1, GAGE10, PIGA, TBC1D25, FATE1, IRAK1, RPS6KA3, CT47A4, PAGE5, UPF3B, NONO, NAA10, H2AB3, CSF2RA, ATP2B3, TFDP3, SERPINA7, TMEM164, F9, CHRDL1, SRPK3, GNL3L, CT47A7, UXT, SERTM2, CT45A8, CLIC2, RAP2C, STK26, WDR13, FHL1, GAGE12C, FUNDC1, ADGRG4, ARMCX6, RTL8A, CRLF2, OPN1LW, PHF8, RTL3, PJA1, HMGN5, CCNB3, KLHL15, BRS3, CLTRN, PCDH19, NXT2, ZIC3, XAGE3, NDUFA1, GPC3, CTAG2, SYTL4, RPGR, RAB9A, FAM9A, LONRF3, GYG2, FAM236A, CDX4, HUWE1, SSX1, SEPTIN6, EZHIP, IDS, ZNF280C, KCND1, MTMR1, GTPBP6, DIAPH2, CMC4, HPRT1, CSTF2, TMEM185A, PNCK, HSFX2, DDX53, TEX13A, AVPR2, FAM199X, CT47A9, AP1S2, CBLL2, RNF113A, AKAP4, ETDC, VSIG4, TAF7L, SSX2B, RTL5, ZNF182, FAM9C, RBM41, VMA21, FRMD7, EBP, PRPS2, TAF9B, CT47A11, ATP11C, FLNA, MID1, SH3KBP1, TAFAZZIN, KCNE5, RADX, MORF4L2, PIM2, BCAP31, XAGE1B, POLA1, PLP2, IGBP1, APOO, DCX, TCP11X2, MAGEB5, RPS4X, CAPN6, ZNF711, TXLNG, GPRASP1, TMEM255A, ATRX, RENBP, RBMXL3, ANOS1, PPP4R3C, CITED1, CT83, USP51, BEX3, GAGE12B, FRMPD4, SRPX2, MAGEA2, AMMECR1, ZNF630, CENPI, ZBED1, VCX, FAM9B, SLC10A3, GPR173, CDKL5, ARHGAP36, TENT5D, ZNF185, AKAP17A, FAM47A, PIR, COX7B, BMP15, RBMX2, UBA1, SSX3, MAGT1, IL2RG, GDI1, SLC6A14, NAP1L2, LUZP4, NUDT11, G6PD, CXorf65, CNGA2, SLC9A7, ARMCX2, COL4A6, SLC35A2, NSDHL, AFF2, VAMP7, SPANXN4, NHSL2, ZCCHC18, NDP, RGN, KDM6A, AMOT, PNMA6A, TASL, NUP62CL, DUSP9, SSR4, PGAM4, PABPC1L2B, MAGEB2, SMIM10L2B, GPR50, HEPH, CT45A2, GAGE12E, H2BW1, MAGEA1, FOXR2, GAGE12G, LAS1L, WDR45, ASB12, BCORL1, NHS, TMEM47, SLC9A6, TCEAL1, SLC25A6, CT45A6, RAI2, NLRP2B, MAMLD1, FAM156B, HCCS, P2RY4
Column: 41467_2022_34264_MOESM4_ESM.xlsx-Supplementary_Data_2-Unnamed_9; 41467_2022_34264_MOESM4_ESM.xlsx-Supplementary_Data_2-Unnamed_11
Caption: with at least one monogenic disorder (referred to as ‘disorder genes’) in OMIM (Fig. **1**)  Supplementary Data 1-11

Genes (621): STK26, NCBP2L, VCX, GRIPAP1, ARMCX3, TCEAL4, UBE2NL, MAGEA11, TSPYL2, H2AB3, WNK3, RBMX, MAGEA4, SLC38A5, ACE2, PAGE3, ARHGEF6, EZHIP, SNX12, PABIR2, NUDT11, RPL39, RTL8B, ASB11, GAGE12F, WDR13, P2RY4, RRAGB, GABRE, FAM199X, RBM41, MAGEA10, RTL4, SUV39H1, CT47B1, SPIN4, BRCC3, MAGEA1, SH3KBP1, ELF4, PFKFB1, CXorf49, MAGEA2, AKAP17A, NAP1L2, FAAH2, GYG2, PNMA6F, ARMCX2, TEX13A, TMSB15A, DCAF12L2, MAP3K15, CCDC160, HMGN5, CENPVL3, BRS3, TCEAL7, IL1RAPL2, FAM133A, CAPN6, CD99, ZDHHC15, GLRA2, ZCCHC18, NLGN3, PNMA5, RPS6KA6, RTL8C, CTAG1B, REPS2, CNGA2, POF1B, PRPS2, NXT2, EFHC2, PLXNA3, BEX4, ITM2A, HAUS7, HTATSF1, CT45A5, RTL9, JADE3, YIPF6, MOSPD2, PLCXD1, ATP1B4, HTR2C, ZNF185, CXorf51A, F8A2, ZXDB, TLR8, ZNF449, OR13H1, SSX3, RBM3, NBDY, SAGE1, MED14, PABPC1L2A, CSAG2, CRLF2, RPA4, RIBC1, SPRY3, NKRF, DGKK, KLF8, OPN1MW2, SMARCA1, NHSL2, TGIF2LX, GCNA, MAGEB6, MAGEA9B, XAGE3, GABRA3, CYSLTR1, APLN, DRP2, CPXCR1, TXLNG, MID1IP1, MAP7D3, DIAPH2, RAB40A, PRKX, CT47A4, CT55, DNASE1L1, LDOC1, KLHL34, CXorf51B, MAGEB2, CD99L2, GAGE12B, KRABD4, USP11, CT83, GPR50, PDZD4, ATP11C, RENBP, MAGEA8, FAM47C, CENPI, GPR119, MAGEA6, CT45A10, CLDN34, SPANXC, SEPTIN6, FAM9B, GAGE12G, FAM47A, TASL, RPS4X, CT45A9, SSX4B, ACOT9, ETDA, HSFX1, H2AB1, PTCHD1, PNCK, DIPK2B, GPM6B, PNMA6A, SPACA5, TEX13C, ZNF41, ASMTL, ZCCHC13, MAOB, GAGE12H, CXorf65, NRK, FAM47B, XAGE2, SYAP1, ZCCHC12, FAM120C, MMGT1, CT45A8, DUSP21, MAGIX, CBLL2, RHOXF2B, MAGED1, PPP2R3B, UPRT, SPANXN1, FGF13, FAM156B, AKAP4, CHST7, ZXDA, ITIH6, PAGE2B, CXorf49B, RAB9A, RTL3, LONRF3, ARHGAP6, MAGED4B, ZNF81, PAGE2, ARMCX5, CT47A9, NUDT10, TAF9B, RAP2C, CITED1, CXorf66, LRCH2, PLAC1, CT47A5, CSAG3, SPANXD, TCEAL9, ARHGAP4, DMRTC1, GDPD2, ELK1, SPANXN4, FOXR2, BEX3, OTUD6A, NALF2, RGN, CT47A10, PRR32, TBC1D25, XKRX, BEX2, PNMA6E, XAGE1A, SMIM9, ARMCX4, CSAG1, ZFX, PABPC5, PABIR3, SLC7A3, YY2, SPIN2B, EOLA2, ASB12, SPANXN2, TMEM47, CFAP47, VSIG1, TEX28, H2AP, GPRASP3, CLIC2, FAM236A, GAGE1, H2BW1, MAGEC2, TRPC5, SCML2, TKTL1, GPR174, ARSH, UXT, MAGEB18, USP51, FAM3A, SLC25A43, VCF2, MAGEA3, TSR2, SLITRK4, GAGE2A, RAB9B, SSX2, CLDN2, XAGE1B, ERCC6L, GAB3, ASB9, F8A1, IRAK1, DDX53, SPIN2A, RIPPLY1, GAGE13, PLP2, GTPBP6, CT47A3, TCEAL8, F8A3, MAGEA12, BEX5, NUP62CL, CA5B, TMLHE, FAM236D, RHOXF2, PAGE5, ATXN3L, DOCK11, TMEM164, ARAF, SSX2B, MID2, CT47A2, AWAT2, S100G, VEGFD, SRPK3, GEMIN8, MOSPD1, PDZD11, FRMPD3, SLITRK2, TENM1, MAGEC3, CT45A2, CXorf38, PRRG3, RAI2, VSIG4, TMEM185A, TRO, SLC25A5, PRRG1, CETN2, PPP1R3F, MORF4L2, GPR82, APEX2, COL4A6, HDAC6, MAGEE2, RAB41, ZFP92, INTS6L, SRPX2, PBDC1, MAGEB3, MAGEE1, NXF3, PSMD10, PAGE1, KLHL4, SPANXB1, PCDH11X, PASD1, MTMR8, PDK3, CT47A7, CLTRN, SSX7, AGTR2, SLC6A14, RBMX2, PRICKLE3, CENPVL2, TNMD, DCAF8L2, DCAF8L1, IDH3G, MAGEB5, GLUD2, RBBP7, BEX1, CTPS2, TENT5D, DHRSX, BEND2, CDX4, XAGE5, MORC4, GPKOW, EDA2R, APOOL, USP26, PPP1R2C, HSFX4, UTP14A, FUNDC1, SLC25A6, TIMM17B, SLC25A14, KCND1, TCEAL2, GPR34, CENPVL1, P2RY8, CHIC1, IL9R, ZNF674, PIM2, MCF2, SRPX, SMIM10L2B, CT45A1, ATG4A, IL13RA2, CTAG1A, ACTRT1, SCML1, TRPC5OS, VGLL1, SPIN3, GAGE12C, TMEM255A, SYTL4, SERPINA7, PWWP3B, TMEM187, P2RY10, XG, MTCP1, SLC10A3, EIF1AX, RAB40AL, PJA1, ITGB1BP2, PCSK1N, MAP7D2, IL3RA, PNPLA4, MPP1, FUNDC2, CT47A1, GPR173, GLOD5, ARL13A, LHFPL1, RHOXF1, TMSB15B, CMC4, CCDC120, SPACA5B, CDK16, RTL8A, CT45A6, OTUD5, MAGEH1, ATP2B3, LUZP4, PAGE4, IL13RA1, SMIM10, SPANXA1, RTL5, DACH2, GSPT2, ZNF75D, DMRTC1B, NLRP2B, SMIM10L2A, GAGE12D, APOO, TCEAL5, GUCY2F, NXF2, MAGEA2B, SASH3, H2BW2, FAM9C, ADGRG4, PGAM4, DGAT2L6, SLC25A53, MAGEA9, FAM156A, XPNPEP2, VBP1, CXCR3, CYLC1, MCTS1, NAP1L3, DCAF12L1, ETDB, GAGE10, PIN4, TFDP3, PPP4R3C, VCX2, TIMP1, RBMXL3, STEEP1, TCP11X2, TMEM31, ZBTB33, PGRMC1, OPN1MW3, RAB33A, PRAF2, CCNB3, WDR44, PABPC1L2B, KCNE5, BCLAF3, TAB3, MAGEB4, HEPH, VAMP7, TMEM35A, ARSF, ZNF630, LPAR4, ZMYM3, ZNF275, SPANXA2, KLHL13, EOLA1, KIAA1210, CT45A7, FTHL17, GPRASP2, EGFL6, UBL4A, GAGE12J, MTMR1, TRMT2B, STARD8, SYTL5, ERAS, ENOX2, CT45A3, TCEAL1, ARMCX1, ETDC, MXRA5, SSX4, CTAG2, CT47A11, SERTM2, RADX, FATE1, SSX5, TMSB4X, SATL1, SPANXN3, SSX1, AWAT1, ARMCX6, SAT1, GAGE2E, LANCL3, ARHGAP36, DUSP9, FAM236C, ASMT, FMR1NB, TEX13D, VCX3A, FAM9A, VCX3B, NXF2B, ZRSR2, GAGE12E, ZNF157, FOXO4, DYNLT3, H2AB2, PCYT1B, TCEAL3, ARSD, AMOT, MAGEB16, PIR, TAF7L, NOX1, WWC3, SHROOM2, TSPAN6, TSC22D3, MAGEB10, PPEF1, KIF4A, TEX13B, TREX2, TCEANC, PUDP, GRPR, AKAP14, CT47A8, PLXNB3, CT47A6, CT47A12, GNL3L, MAGEB17, RNF128, BMX, GPRASP1, HSFX2, PNMA3, TCP11X1, CXorf58, SOWAHD, HSFX3, MBNL3, TCEAL6, PRDX4, FAM236B, MAGEC1, RPL36A, MAGEB1, MPC1L, GABRQ, HDX, ZNF182, ESX1, ZC3H12B, ZNF280C, HS6ST2, MAGED4, CSTF2, SPANXN5, ZMAT1, ZBED1, HMGB3, SH3BGRL
Column: 41467_2022_34264_MOESM4_ESM.xlsx-Supplementary_Data_8-Supplementary_Data_8_Reported_mutations_in_no-disorder_and_PMT_genes_and_presence_in_NDD_gene_lists
Caption: with at least one monogenic disorder (referred to as ‘disorder genes’) in OMIM (Fig. **1**)  Supplementary Data 1-11

Genes (13): WDR13, GLRA2, TENM1, GSPT2, SMARCA1, ZFX, USP11, AMOT, PDZD4, GABRA3, MMGT1, IL1RAPL2, ZC3H12B
Column: 41467_2022_34264_MOESM4_ESM.xlsx-Supplementary_Data_10-Supplementary_Data_10_Damaging_variants_truncating_or_CADD_25_in_13_selected_genes
Caption: with at least one monogenic disorder (referred to as ‘disorder genes’) in OMIM (Fig. **1**)  Supplementary Data 1-11

Paper: PMC9630267 (part 3 of 3)
